Source: Rummagene, which extracts columns of genes from supplementary tables. Genes are given as human symbols even where the study used another organism, and not in the table's order.

Genes (46): ANGPT1 BMP7 BSG C1QTNF5 CDH3 CIRBP CNTN3 COL20A1 COL3A1 COL8A1 CXCL12 EFNA2 EFNB2 FBN1 FGF12 FNDC5 FSTL1 GDF11 HBEGF JAG1 LTB MYOC NRG1 OMG PTN RSPO3 S100A4 SAA1 SEMA3E SEMA5A SERPINF1 SFRP1 SLIT2 SLIT3 SPON1 SPTBN2 TF THBS2 THBS4 TNFSF10 TNFSF13B TNXB TTR UPP1 VEGFA ZP3
Column: fnagi-14-1016293.nxml--Ligands
Caption: RPE. We obtained 46 and 43 ligand/receptor genes upregulated and, respectively, downregulated with age (**Table 1**)  Ligands and receptors that are differentially expressed with age in RPE/choroid microarray samples and taking part in cell–cell interactions (detected by scDiffCom in scRNA-seq data) specifically from or to the RPE cell typeAdj. value of p0.061ATP1A3EZRF2RL2FASFGFRL1GPC1INSRITGA6ITGB8LRP8LSRMERTKNETO2PTPRZ1SCARB1SDC4SLC16A1STRA6TRPM3VASNDOWNARBAMBIBMPR20.048FZD2FZD8HHIPIGF2RIL6STITGA9JAMLKDRKITKLRG1NRP1NRP2PLXNA4PRTGPTPRBTLR4

Genes (39): AR ATP1A3 BAMBI BMPR2 EZR F2RL2 FAS FGFRL1 FZD2 FZD8 GPC1 HHIP IGF2R IL6ST INSR ITGA6 ITGA9 ITGB8 JAML KDR KIT KLRG1 LRP8 LSR MERTK NETO2 NRP1 NRP2 PLXNA4 PRTG PTPRB PTPRZ1 SCARB1 SDC4 SLC16A1 STRA6 TLR4 TRPM3 VASN
Column: fnagi-14-1016293.nxml--Unnamed_3

Genes (134): ACYP2 ANTXR1 APLP1 ASAH1 ATOSA ATP2B4 ATP6AP1 ATP6AP2 ATP6V0E1 ATP6V1A ATP6V1G1 BRI3 BSDC1 C1orf198 CALD1 CCND1 CD163L1 CDKN1A CERCAM CITED2 CLDN1 CLIP3 COX7A1 CREG1 CTSB CTSD CTSF CYB5R1 CYFIP2 DAGLB DKK3 DNAJB4 DNAJB9 DPP4 DUSP3 DYNLT3 ENC1 F3 FBXO32 FILIP1L FN1 FNDC4 FZD8 GABARAPL1 GAS6 GLRX GLS GPNMB GPR137B GPR155 GRN H1-2 H2AC6 H2BC12 H2BC21 H2BC5 H4C8 HSPB8 IFI6 IGF2R IGFBP5 IGFBP7 INA ITM2B L1CAM LRP1 LRRN3 LUM MAP1LC3B MAP3K7CL MAST3 MFSD1 MX1 MXRA7 NCSTN NEXN NTN4 NUAK1 OSTM1 PAM PAMR1 PCDH10 PCYOX1 PERP PGM2L1 PIK3IP1 PIK3R3 PINK1 PLA2G15 PLA2G4C PLAT PLCB4 PLOD2 PLXNA3 PPP1R3C PRSS23 PSG1 PSG2 PSG4 PSG5 PSG6 PSG7 RAB6B RIGI RRM2B SAT1 SCD5 SERINC1 SERPINB2 SGIP1 SLC17A5 SLC1A1 SLC9A7 SMPD1 SPARC STAT1 STC2 STX12 SUGCT TGFB2 TIMP2 TMEM178B TMEM217 TMEM45A TMEM47 TMEM9B TMTC1 TP53INP1 TRIM22 TSPAN13 USP53 YPEL5 ZMAT3 ZNFX1
Column: Table_1.XLSX-SupplementaryTable1-Gene_Symbol
Caption: a q-value from the meta-analysis <0.001, and obtained 135 upregulated and 271 downregulated genes (**Supplementary Tables 1, 2**)  Click here for additional data file

Genes (270): ACTL6A AEBP1 AMPH ANLN ANP32B ANP32E ASF1B ASNS ASPM ATAD2 AURKA AURKB BANF1 BIRC5 BORA BRIP1 BRIX1 BUB1 BUB1B C1QBP CBX3 CBX5 CCDC8 CCNA2 CCNB1 CCNB2 CCNF CDC20 CDC25B CDC45 CDC6 CDC7 CDCA2 CDCA3 CDCA5 CDCA7 CDCA8 CDK1 CDK2 CDK4 CDKN2C CDKN3 CENPA CENPE CENPF CENPK CENPM CENPU CENPW CEP55 CHAF1B CKAP2 CKS1B CKS2 CLSPN CMSS1 CTCF CTNNAL1 CXCL12 DCPS DDX18 DDX39A DEK DEPDC1 DERA DHFR DKC1 DLGAP5 DNMT1 DTL DUT DYNC2I2 E2F8 EBNA1BP2 ECT2 EIF4A3 EIF4EBP1 ERCC6L ERI1 EXO1 EXOSC8 EZH2 FAM111A FANCE FANCG FANCI FBL FBXO5 FEN1 FIGNL1 FKBP5 FOXM1 FST FUS G2E3 GINS2 GINS3 GMNN GMPS GPSM2 H1-0 H2AZ1 H4C3 HAUS8 HELLS HJURP HMGB1 HMGB2 HMMR HNRNPA1 HNRNPA2B1 HNRNPA3 HNRNPAB HNRNPD HNRNPR HPRT1 HYLS1 ILF2 ILF3 IMPDH2 KIF11 KIF15 KIF20A KIF20B KIF23 KIF4A KIFC1 KNTC1 KPNA2 LBR LMNB1 LMNB2 LYAR MAD2L1 MALL MAT2A MCM10 MCM3 MCM4 MCM5 MCM6 MCM7 MELK MKI67 MND1 MNS1 MRE11 MRPL1 MRPL3 MSH2 MTHFD2 MYBL2 MZT1 NARS2 NASP NCAPG NCAPG2 NCAPH NDC1 NDC80 NEK2 NOP58 NPM1 NTAQ1 NUDT21 NUF2 NUP107 NUP205 NUP37 NUP54 NUP85 NUSAP1 ODC1 OLFML3 PAICS PARP1 PBK PCLAF PCNA PCOLCE PFAS PHF19 PIMREG PLK1 POC1A POLA1 POLD2 POLE2 PPIH PPP1CC PRC1 PRIM1 PRIM2 PRMT3 PRPF4 PRR11 PSRC1 PTTG1 PXMP2 RAD51 RAD51AP1 RANBP1 RBBP7 RBMX RFC3 RFC4 RNASEH2A RNF138 RPA3 RPL22L1 RRM2 RUMY4 SAAL1 SACK1D SAPCD2 SCARA3 SEH1L SERPINF1 SFPQ SHCBP1 SHMT2 SKA1 SKA3 SKP2 SLFN11 SLIT2 SMC2 SMC3 SMC4 SMCHD1 SNRPA SNRPD1 SNRPF SOCS2 SPAG5 SPC25 SRSF3 SRSF7 SSRP1 STMN1 TACC3 TCERG1 TCF19 TCF3 TEX30 TK1 TMA16 TMEM119 TMPO TNFRSF19 TOMM40 TOP2A TPRKB TPX2 TRA2B TRIP13 TROAP TSEN15 TTK TYMS UBE2C UBE2T USP1 WDR76 ZNF22 ZNF367 ZNF662 ZNF711 ZWILCH ZWINT
Column: Table_1.XLSX-SupplementaryTable2-Gene_Symbol
Caption: a q-value from the meta-analysis <0.001, and obtained 135 upregulated and 271 downregulated genes (**Supplementary Tables 1, 2**)  Click here for additional data file

Genes (220): ADGRE5 ADM AGRN AGT ALCAM ANGPT1 ANGPTL2 ANGPTL4 ANGPTL7 ANXA1 APP AREG BAG6 BMP2 BMP4 BMP5 BMP6 BMP7 BMP8B BTC C3 C4A CADM1 CADM3 CALCB CCL14 CCL2 CCL23 CCL3 CCL4 CCL5 CD22 CD226 CD274 CD34 CD46 CD6 CD69 CD70 CD86 CD96 CD99 CDH1 CDH2 CDH5 CLCF1 CLDN11 CLEC2B CLEC2D CNTN1 CNTN2 COL1A1 COL1A2 COL4A1 COL4A2 COL4A3 COL6A1 COL6A2 COL6A3 COL9A2 COL9A3 CSF1 CSPG4 CTF1 CTSG CXCL1 CXCL12 CXCL16 CXCL2 CXCL3 CXCL8 DHH DLL1 DLL4 DSC2 EDN1 EDN3 EFNA1 EFNA2 EFNA5 EFNB1 EFNB2 EGF ENTPD1 EPGN EREG ESAM F11R FASLG FGF1 FGF10 FGF18 FGF2 FGF7 FN1 GAS6 GDF11 GDF15 GRN GZMA HBEGF HGF HLA-A HLA-B HLA-C HLA-DMA HLA-DMB HLA-DOA HLA-DPA1 HLA-DPB1 HLA-DQA1 HLA-DQB1 HLA-DRA HLA-DRB1 HLA-E HLA-F HSPG2 IAPP ICAM1 ICAM2 ICOSLG IFNG IGF2 IL10 IL11 IL16 IL18 IL1B IL34 IL6 INHBA ITGB2 JAG1 JAM2 JAM3 KITLG L1CAM LAMA2 LAMA4 LAMA5 LAMB1 LAMB2 LAMC1 LAMC2 LCK LGALS9 LIF MDK MIF MPZ MPZL1 NAMPT NCAM1 NCAM2 NECTIN1 NECTIN2 NECTIN3 NEGR1 NFASC NGF NRG1 NRXN1 NRXN2 NRXN3 OCLN OSM PDGFA PDGFC PDGFD PECAM1 PGF PROS1 PTN PTPRC PTPRM PVR RARRES2 SELE SELL SELPLG SEMA3A SEMA3B SEMA3C SEMA3D SEMA3E SEMA3F SEMA4A SEMA4D SEMA5A SEMA6A SEMA6B SEMA7A SIGLEC1 SPP1 TGFA TGFB1 TGFB2 TGFB3 THBS1 THBS2 THBS3 THBS4 THY1 TIGIT TNF TNFSF10 TNFSF12 TNFSF13B TNFSF14 TNFSF9 TNXB VEGFA VEGFB VEGFC VTN WNT11 WNT2B WNT5B WNT6 WNT7B
Column: Table_1.XLSX-SupplementaryTable3-ligand
Caption: a q-value from the meta-analysis <0.001, and obtained 135 upregulated and 271 downregulated genes (**Supplementary Tables 1, 2**)  Click here for additional data file

Genes (157): ACKR1 ACKR3 ADORA2A ADORA2B ALCAM AXL C3AR1 CADM1 CADM3 CALCRL CCR1 CCR5 CD22 CD226 CD27 CD28 CD34 CD36 CD4 CD44 CD47 CD55 CD6 CD72 CD74 CD8A CD8B CD96 CD99 CD99L2 CDH1 CDH11 CDH2 CDH5 CLDN11 CMKLR1 CNTN2 CSF1R CTLA4 CXCR4 CXCR6 DAG1 DSG2 EDNRA EDNRB EGFR EPHA2 EPHA4 EPHB3 EPHB4 ERBB3 ESAM F11R F2R F2RL2 FAS FGFR1 FGFR2 FGFR3 FLT1 FPR1 FZD1 FZD2 FZD3 FZD4 FZD5 FZD6 FZD7 FZD8 GLG1 HAVCR2 ICAM1 ICAM2 ICOS IGF1R IGF2R IL1R2 INSR ITGAL JAG1 JAM2 JAM3 KDR KIR2DL3 KIT KLRB1 KLRC1 KLRC2 KLRG1 KLRK1 L1CAM LILRB1 LILRB3 LRP1 LTBR MAS1 MERTK MET MPZ MPZL1 MRC1 NCAM1 NCAM2 NCR3 NECTIN1 NECTIN2 NECTIN3 NEGR1 NGFR NLGN2 NOTCH1 NOTCH2 NOTCH3 NOTCH4 NRCAM NUCLEOLIN OCLN PARD3 PDCD1 PDGFRA PDGFRB PECAM1 PILRA PLXNA1 PLXNA2 PLXNA3 PLXNB1 PLXNB2 PLXNB3 PLXNC1 PLXND1 PODXL PTPRC PTPRM PTPRZ1 PVR SDC2 SDC3 SDC4 SELE SELL SELP SORT1 SPN TEK TGFBR2 TIGIT TLR4 TNFRSF10A TNFRSF12A TNFRSF13C TNFRSF14 TNFRSF1A TNFRSF1B TNFRSF9 TYRO3 VCAM1
Column: Table_1.XLSX-SupplementaryTable3-receptor
Caption: a q-value from the meta-analysis <0.001, and obtained 135 upregulated and 271 downregulated genes (**Supplementary Tables 1, 2**)  Click here for additional data file

Genes (72): ADGRE5 AGRN AGT ALCAM APP CALCR CD22 CD226 CD274 CD34 CD46 CD6 CD70 CD86 CD96 CD99 CDH1 CDH5 CHDH CRYGC CSPG4 EGF ENTPD1 EPGN ESAM F11R FASLG FN1 GRN HGF ICOS IGF1 IL10 IL16 IL1A IL6 ITGB2 KIT L1CAM LCK LIFR MIF MPZ NAMPT NCAM1 NGF OCLN OSM PECAM1 PROS1 PTN PTPRC PTPRM PVR RNASE2 SELE SELL SELPLG SEMA3B SEMA3F SPP1 THBS1 THY1 TIGIT TNF TNFRSF9 TNFSF10 TNFSF12 TNFSF13B TNFSF14 VEGFA VTN
Column: Table_1.XLSX-SupplementaryTable3-pathway_name
Caption: a q-value from the meta-analysis <0.001, and obtained 135 upregulated and 271 downregulated genes (**Supplementary Tables 1, 2**)  Click here for additional data file

Genes (209): ADGRE5 ADM ALCAM ANGPT1 ANGPT2 ANGPTL2 ANGPTL4 ANXA1 APP AREG BMP2 BMP4 BMP5 BMP7 C3 C4A CADM1 CADM3 CCL14 CCL2 CCL23 CCL28 CCL3 CCL3L1 CCL4 CCL5 CD22 CD226 CD274 CD34 CD6 CD69 CD86 CD96 CD99 CDH1 CDH2 CDH5 CLCF1 CLDN11 CLEC2B CLEC2D CNTN2 COL1A1 COL1A2 COL4A1 COL4A2 COL4A3 COL4A4 COL6A1 COL6A2 COL6A3 COL9A2 COL9A3 CSF1 CSPG4 CTF1 CTSG CXCL12 CXCL16 CXCL2 CXCL3 CXCL8 DHH DLL1 DLL4 EDN3 EFNA1 EFNA2 EFNA5 EFNB1 EFNB2 EGF ENTPD1 EPGN EREG ESAM F11R FASLG FGF10 FGF18 FGF2 FGF7 FN1 GAS6 GDF15 GRN GZMA HBEGF HLA-A HLA-B HLA-C HLA-DMA HLA-DMB HLA-DOA HLA-DPA1 HLA-DPB1 HLA-DQA1 HLA-DQB1 HLA-DRA HLA-DRB1 HLA-E HLA-F HSPG2 IAPP ICAM1 ICAM2 ICOSLG IFNG IGF2 IL10 IL16 IL18 IL1B IL34 IL6 ITGB2 JAG1 JAM2 JAM3 KITLG L1CAM LAMA2 LAMA4 LAMA5 LAMB1 LAMB2 LAMC1 LAMC2 LAMC3 LCK LGALS9 LIF MDK MIF MPZ MPZL1 NAMPT NCAM1 NCAM2 NECTIN1 NECTIN2 NECTIN3 NEGR1 NGF NRG1 NRG2 NRXN1 NRXN2 NRXN3 OCLN OSM PDGFA PDGFB PDGFC PDGFD PECAM1 PGF POSTN PROS1 PTHLH PTN PTPRC PTPRM PVR RARRES2 SELE SELL SELPLG SEMA3A SEMA3B SEMA3C SEMA3F SEMA4A SEMA4C SEMA4D SEMA5A SEMA6A SEMA6B SEMA6D SIGLEC1 SPP1 TGFA TGFB1 TGFB2 TGFB3 THBS1 THBS3 THBS4 THY1 TIGIT TNF TNFSF10 TNFSF12 TNFSF13B TNFSF14 TNFSF9 TNXB VEGFA VEGFB VEGFC VSIR VTN VWF WNT2 WNT2B WNT5B WNT6 WNT7B
Column: Table_1.XLSX-SupplementaryTable4-ligand
Caption: a q-value from the meta-analysis <0.001, and obtained 135 upregulated and 271 downregulated genes (**Supplementary Tables 1, 2**)  Click here for additional data file

Genes (153): ACKR1 ACKR3 ADORA2B ALCAM AXL C3AR1 CADM1 CADM3 CALCRL CCR1 CCR10 CCR5 CD22 CD226 CD28 CD34 CD4 CD44 CD47 CD55 CD6 CD72 CD74 CD8A CD8B CD96 CD99 CD99L2 CDH1 CDH11 CDH2 CDH5 CEACAM1 CLDN11 CMKLR1 CNTN2 CSF1R CTLA4 CXCR4 CXCR6 DAG1 EDNRA EDNRB EGFR EPHA2 EPHA3 EPHA7 EPHB3 EPHB4 ERBB3 ERBB4 ESAM F11R F2R F2RL2 FAS FGFR1 FGFR2 FGFR3 FLT1 FLT4 FPR1 FZD1 FZD2 FZD3 FZD4 FZD5 FZD6 FZD7 FZD8 GLG1 HAVCR2 ICAM1 ICAM2 ICOS IGF1R IGF2R IGSF11 IL1R2 INSR ITGAL JAM2 JAM3 KDR KIT KLRB1 KLRC1 KLRG1 KLRK1 L1CAM LILRB1 LILRB3 LRP1 LTBR MERTK MPZ MPZL1 MRC1 NCAM1 NCAM2 NECTIN1 NECTIN2 NECTIN3 NEGR1 NGFR NLGN2 NOTCH1 NOTCH2 NOTCH3 NOTCH4 NUCLEOLIN OCLN PARD3 PDCD1 PDGFRA PDGFRB PECAM1 PILRA PLXNA1 PLXNA2 PLXNA4 PLXNB1 PLXNB2 PLXND1 PODXL PTH1R PTPRC PTPRM PTPRZ1 PVR SDC2 SDC3 SDC4 SELE SELL SELP SORT1 SPN SV2A TEK TGFBR2 TIGIT TLR4 TMIGD3 TNFRSF10A TNFRSF12A TNFRSF13C TNFRSF14 TNFRSF1A TNFRSF1B TNFRSF9 TYRO3 VCAM1
Column: Table_1.XLSX-SupplementaryTable4-receptor
Caption: a q-value from the meta-analysis <0.001, and obtained 135 upregulated and 271 downregulated genes (**Supplementary Tables 1, 2**)  Click here for additional data file

Genes (70): ADGRE5 ALCAM APP CALCR CD22 CD226 CD274 CD34 CD6 CD86 CD96 CD99 CDH1 CDH5 CHDH CRYGC CSPG4 EGF ENTPD1 EPGN ESAM F11R FASLG FN1 GRN ICOS IGF1 IL10 IL16 IL1A IL6 ITGB2 KIT L1CAM LCK LIFR MIF MPZ NAMPT NCAM1 NGF OCLN OSM PECAM1 PROS1 PTH PTN PTPRC PTPRM PVR RNASE2 SELE SELL SELPLG SEMA3B SEMA3F SPP1 THBS1 THY1 TIGIT TNF TNFRSF9 TNFSF10 TNFSF12 TNFSF13B TNFSF14 VEGFA VSIR VTN VWF
Column: Table_1.XLSX-SupplementaryTable4-pathway_name
Caption: a q-value from the meta-analysis <0.001, and obtained 135 upregulated and 271 downregulated genes (**Supplementary Tables 1, 2**)  Click here for additional data file

Genes (163): ACE2 ADGRB1 ADGRG1 ADM ADRB2 ALB ANGPT1 ANGPTL2 APCDD1 APLP1 AR AREG ATP1A3 BAMBI BMP5 BMP7 BMPR2 BSG C1QTNF5 CD151 CDH3 CDH6 CHRNA3 CIRBP CLEC10A CLEC4G CNTN3 COL10A1 COL11A2 COL14A1 COL20A1 COL3A1 COL4A6 COL5A2 COL8A1 COMP CRH CXCL12 DKK1 DKK2 DLK1 DLL3 EDN3 EDNRA EFNA2 EFNB2 EPHA4 ESAM EZR F13A1 F2R F2RL2 FAP FAS FBN1 FGF12 FGFRL1 FNDC5 FSTL1 FZD2 FZD8 GAS1 GDF1 GDF11 GFRA1 GPC1 GRM5 GRM7 HBEGF HHIP HTR1F HTR2B IGF2R IGSF11 IL18 IL18R1 IL3RA IL6ST INSR ITGA6 ITGA9 ITGB3BP ITGB8 JAG1 JAML KCND2 KDR KIT KLRC1 KLRG1 LEPR LPAR3 LRP8 LSR LTB MERTK MICB MPZL1 MYOC NETO2 NID2 NLGN4Y NPTX2 NPY1R NRG1 NRG3 NRP1 NRP2 NXPH1 OMG P2RX7 PLXNA4 POMC PRTG PTGS2 PTH2R PTN PTPRB PTPRZ1 RLN2 ROR1 RPH3A RSPO3 S100A4 SAA1 SCARB1 SCN8A SCT SDC4 SELP SEMA3A SEMA3D SEMA3E SEMA3G SEMA5A SERPINC1 SERPINF1 SFRP1 SFRP2 SFTPD SLC16A1 SLC40A1 SLIT2 SLIT3 SORCS2 SPON1 SPTBN2 STRA6 TEK TF THBS2 THBS4 TLR4 TNFSF10 TNFSF13B TNXB TRPM3 TTR VASN VASP VEGFA VIPR2 ZP3
Column: Table_1.XLSX-SupplementaryTable7-Gene_symbol
Caption: a q-value from the meta-analysis <0.001, and obtained 135 upregulated and 271 downregulated genes (**Supplementary Tables 1, 2**)  Click here for additional data file

Genes (250): ADGRE5 ADM AGRN AGT ALCAM ANGPT1 ANGPTL1 ANGPTL2 ANGPTL4 ANGPTL7 ANXA1 APP AREG BAG6 BMP2 BMP4 BMP5 BMP6 BMP7 BMP8B BTC C3 C4A C5 CADM1 CADM3 CALCB CCL14 CCL2 CCL23 CCL28 CCL3 CCL4 CCL5 CD22 CD226 CD274 CD34 CD46 CD6 CD69 CD70 CD86 CD96 CD99 CDH1 CDH2 CDH5 CLCF1 CLDN11 CLEC2B CLEC2D CNTN1 CNTN2 COL1A1 COL1A2 COL4A1 COL4A2 COL4A3 COL4A4 COL4A5 COL6A1 COL6A2 COL6A3 COL9A2 COL9A3 CSF1 CSPG4 CTF1 CTSG CXCL1 CXCL12 CXCL16 CXCL2 CXCL3 CXCL8 DHH DLL1 DLL4 DSC2 EDN1 EDN3 EFNA1 EFNA2 EFNA4 EFNA5 EFNB1 EFNB2 EGF ENTPD1 EPGN EREG ESAM F11R FASLG FGF1 FGF10 FGF18 FGF2 FGF22 FGF7 FN1 GAS6 GDF10 GDF11 GDF15 GDF9 GRN GZMA HBEGF HGF HLA-A HLA-B HLA-C HLA-DMA HLA-DMB HLA-DOA HLA-DPA1 HLA-DPB1 HLA-DQA1 HLA-DQB1 HLA-DRA HLA-DRB1 HLA-E HLA-F HSPG2 IAPP ICAM1 ICAM2 ICOSLG IFNG IGF2 IL10 IL11 IL16 IL18 IL1B IL33 IL34 IL6 INHBA INHBB ITGB2 JAG1 JAG2 JAM2 JAM3 KITLG L1CAM LAMA2 LAMA3 LAMA4 LAMA5 LAMB1 LAMB2 LAMB3 LAMC1 LAMC2 LAMC3 LCK LGALS9 LIF LRRC4B MDK MIF MPZ MPZL1 NAMPT NCAM1 NCAM2 NECTIN1 NECTIN2 NECTIN3 NEGR1 NFASC NGF NPPC NRG1 NRG2 NRG3 NRXN1 NRXN2 NRXN3 OCLN OSM PDGFA PDGFB PDGFC PDGFD PECAM1 PGF PROS1 PSAP PTHLH PTN PTPRC PTPRM PVR RAET1E RARRES2 RELN SELE SELL SELPLG SEMA3A SEMA3B SEMA3C SEMA3D SEMA3E SEMA3F SEMA3G SEMA4A SEMA4D SEMA5A SEMA6A SEMA6B SEMA6D SEMA7A SIGLEC1 SPP1 TGFA TGFB1 TGFB2 TGFB3 THBS1 THBS2 THBS3 THBS4 THY1 TIGIT TNF TNFSF10 TNFSF12 TNFSF13B TNFSF14 TNFSF9 TNXB VEGFA VEGFB VEGFC VSIR VTN VWF WNT11 WNT2 WNT2B WNT5B WNT6 WNT7B WNT9B
Column: Table_1.XLSX-SupplementaryTable8-ligand
Caption: a q-value from the meta-analysis <0.001, and obtained 135 upregulated and 271 downregulated genes (**Supplementary Tables 1, 2**)  Click here for additional data file

Genes (171): ACKR1 ACKR3 ADORA2A ADORA2B ALCAM AXL C3AR1 C5AR1 CADM1 CADM3 CALCRL CCR1 CCR10 CCR5 CD22 CD226 CD27 CD28 CD34 CD36 CD4 CD44 CD47 CD55 CD6 CD72 CD74 CD8A CD8B CD96 CD99 CD99L2 CDH1 CDH11 CDH2 CDH5 CLDN11 CMKLR1 CNTN2 CSF1R CTLA4 CXCR4 CXCR6 DAG1 DSG2 EDNRA EDNRB EGFR EPHA1 EPHA2 EPHA3 EPHA4 EPHA7 EPHB3 EPHB4 ERBB3 ERBB4 ESAM F11R F2R F2RL2 FAS FGFR1 FGFR2 FGFR3 FLT1 FLT4 FPR1 FZD1 FZD10 FZD2 FZD3 FZD4 FZD5 FZD6 FZD7 FZD8 GLG1 GPR37 HAVCR2 ICAM1 ICAM2 ICOS IGF1R IGF2R IGSF11 IL1R2 INSR ITGAL JAG1 JAM2 JAM3 KDR KIT KLRB1 KLRC1 KLRG1 KLRK1 L1CAM LILRB1 LILRB3 LRP1 LTBR MAS1 MERTK MET MPZ MPZL1 MRC1 NCAM1 NCAM2 NCR3 NECTIN1 NECTIN2 NECTIN3 NEGR1 NGFR NLGN2 NOTCH1 NOTCH2 NOTCH3 NOTCH4 NPR2 NRCAM NUCLEOLIN OCLN PARD3 PDCD1 PDGFRA PDGFRB PECAM1 PILRA PLXNA1 PLXNA2 PLXNA3 PLXNA4 PLXNB1 PLXNB2 PLXNB3 PLXNC1 PLXND1 PODXL PTH1R PTPRC PTPRF PTPRM PTPRZ1 PVR SDC2 SDC3 SDC4 SELE SELL SELP SORT1 SPN SV2A SV2B TEK TGFBR2 TIGIT TLR4 TNFRSF10A TNFRSF12A TNFRSF13C TNFRSF14 TNFRSF1A TNFRSF1B TNFRSF9 TYRO3 VCAM1
Column: Table_1.XLSX-SupplementaryTable8-receptor
Caption: a q-value from the meta-analysis <0.001, and obtained 135 upregulated and 271 downregulated genes (**Supplementary Tables 1, 2**)  Click here for additional data file

Genes (79): ADGRE5 AGRN AGT ALCAM APP CALCR CD22 CD226 CD274 CD34 CD46 CD6 CD70 CD86 CD96 CD99 CDH1 CDH5 CHDH CRYGC CSPG4 EGF ENTPD1 EPGN ERBB2 ESAM F11R FASLG FN1 GRN HGF ICOS IGF1 IL10 IL16 IL1A IL6 ITGB2 KIT L1CAM LCK LIFR MIF MPZ NAMPT NCAM1 NGF NPR2 OCLN OSM PECAM1 PROS1 PSAP PTH PTN PTPRC PTPRM PVR RELN RNASE2 SELE SELL SELPLG SEMA3B SEMA3F SPP1 THBS1 THY1 TIGIT TNF TNFRSF9 TNFSF10 TNFSF12 TNFSF13B TNFSF14 VEGFA VSIR VTN VWF
Column: Table_1.XLSX-SupplementaryTable8-pathway_name
Caption: a q-value from the meta-analysis <0.001, and obtained 135 upregulated and 271 downregulated genes (**Supplementary Tables 1, 2**)  Click here for additional data file

Paper: PMC9669800
